Source: Rummagene, which extracts columns of genes from supplementary tables. Genes are given as human symbols even where the study used another organism, and not in the table's order.

Genes (116): CIMIP2C TNR SH2B3 TTYH3 ALX4 PRRT4 SHROOM1 PRR36 GABRD STRN4 ADAMTS13 CRACR2B OR2L13 SLC43A3 OXTR SRRM3 CLDN23 NOTCH4 PXN FAM163B ZFP64 EML3 OPCML INPP5F HIC1 LDHD IMPA2 CDH22 ZNF703 WFS1 FOXD2 PPP1R12C PRR7 GDF1 ZNF331 SAMD14 NPBWR1 IRX1 SYT5 GLI2 SPEG PDLIM4 ZNF660 HEYL COL27A1 IER2 PARD6G C1orf216 METRNL LIAT1 RGS14 GTPBP1 RTN4RL2 CR1L ARID5B SPATC1L ZFYVE21 LRMDA EEFSEC TMEM92 SPSB1 PTPRN2 EFNA2 DLL4 EPCAM ZFYVE28 SCRT1 ANO1 ELN DRC11 OTX1 ZNF718 P2RX1 WNT1 PDXDC1 PRRT1 JPH4 ASPG JSRP1 SH2D3C PKD2L2 CYB561 KLF15 IMPDH1 PARP10 SRCIN1 FOXP4 GNAZ CATSPERZ GSX1 TINAGL1 TRIP6 PTGR3 PSME4 PDE4A CUEDC1 ALDH3B1 LHX2 TK1 RALGAPA2 PRDM8 CADM3 SPACA1 TH PLEKHA4 TTC12 ONECUT1 NRXN2 IRX2 ZC3H18 ECEL1 SETBP1 ZC3H12D OLFM2 ADAMTSL2 FAM171A2
Column: NIHMS1634345-supplement-1.docx-2-Closest_Gene
Caption: tissue pH, with small effect sizes on comparison (ps > 0.1, d < 0.3; **Supplemental Table 1**)

Genes (21): PRR7 VAV2 CIMIP2C PARD6G WFS1 PRKD2 IRX2 CROCC PXN UPF1 OPCML PDLIM4 LHX2 OXTR ZNF703 TK1 IRX1 ZNF595 OTX1 NOTCH4 HIC1
Column: nihms-1634345.nxml--Gene
Caption: significant differences in methylation (q value < 0.05). This analysis identified 23 DMR-gene pairs (**Table 1**)  Differentially methylated regions with nominally differential gene expressionIRX2LHX2IRX1ZNF595HIC1C2orf70CROCCOPCMLOTX1PARD6GPDLIM4AC093627.10PXNUPF1TK1ZNF703NOTCH4OXTRPRKD2PRR7WFS1VAV2

Paper: PMC8039060
